Paper: PMC11039864
Gene lists read by software from the paper's tables and supplementary files (Rummagene). Names were converted to human gene symbols, whatever the organism studied; row order is not kept.

Column: DataSheet1.docx-0-Gene
Genes (9): DPYD, TYMS, ERCC2, XRCC1, ERCC1, MTHFR, SNAI2, SNAI1, ZEB1
